Source: Rummagene, which extracts columns of genes from supplementary tables. Genes are given as human symbols even where the study used another organism, and not in the table's order.

Genes (5): CD274 MSH2 MSH6 MLH1 PMS2
Column: SC-016-D5SC01912E-s001.pdf-0-mAb

Paper: PMC12082705
